Gene lists read by software from the paper's tables and supplementary files (Rummagene). Names were converted to human gene symbols, whatever the organism studied; row order is not kept.

Genes (6): ABL1, PPP2CA, PPP2CB, PPP2R1A, PPP2R1B, PPP2R2A
Column: nihms295917.nxml--Symbol
Caption: Gene Expression Assays (Applied Biosystems) specific for the genes of interest in this study (**Table 1**)  List of PP2A subunit genes and ABL1 control analyzed using Real-Time PCR with Applied Biosystems (ABI) Taqman assaysPPP2R1APPP2R1BPPP2R2APPP2CAPPP2CBABL1

Paper: PMC3191228
